Gene lists read by software from the paper's tables and supplementary files (Rummagene). Names were converted to human gene symbols, whatever the organism studied; row order is not kept.

Genes (10): ADH1B CLDN18 COL11A1 CYP4B1 FABP4 FCN3 SFTPC SPP1 TMEM100 WIF1
Column: CAM4-7-1875.nxml--Unnamed_0
Caption: signaling pathway proxy from a list of genes identified as potential biomarkers (see Table **3**)  List of potential lung cancer biomarkersCOL11A1CYP4B1FCN3ADH1BCLDN18

Genes (6): AGER FABP4 SFTPC SPP1 TMEM100 WIF1
Column: CAM4-7-1875.nxml--Potential_biomarkers
Caption: signaling pathway proxy from a list of genes identified as potential biomarkers (see Table **3**)  List of potential lung cancer biomarkersCOL11A1CYP4B1FCN3ADH1BCLDN18

Genes (5): ADH1B CLDN18 COL11A1 CYP4B1 FCN3
Column: CAM4-7-1875.nxml--Unnamed_1
Caption: signaling pathway proxy from a list of genes identified as potential biomarkers (see Table **3**)  List of potential lung cancer biomarkersCOL11A1CYP4B1FCN3ADH1BCLDN18

Paper: PMC5943441
